Paper: PMC12867332 (part 2 of 2)
Source: Rummagene, which extracts columns of genes from supplementary tables. Genes are given as human symbols even where the study used another organism, and not in the table's order.

Column: pgen.1012034.s015.xlsx-Munka1-Unnamed_2
Genes (1836): A1BG A2ML1 A4GALT A4GNT AARS1 ABHD10 ABLIM3 ABO ACAA1 ACADM ACADSB ACADVL ACAN ACAP2 ACAT1 ACAT2 ACBD7 ACE ACOT13 ACP1 ACP3 ACP5 ACP6 ACSF2 ACVRL1 ACY1 ACYP2 ADA2 ADAM22 ADAM23 ADAMTS13 ADAMTS4 ADAMTS5 ADAMTSL1 ADAMTSL2 ADGRE2 ADGRF5 ADGRG1 ADH1A ADH1C ADH4 ADH5 ADH6 ADH7 ADI1 ADIPOQ ADK ADM2 ADPRS ADSS1 AFM AFP AGAP2 AGER AGFG1 AGR3 AGRN AGRP AGT AHSA1 AHSG AIF1 AIF1L AK1 AKR1A1 AKR1B1 AKR1C1 AKR1C3 AKR1C4 AKR1D1 AKR7A2 AKR7A3 ALAD ALCAM ALDH1A1 ALDH2 ALDH3A1 ALDH3B1 ALDH6A1 ALDOC ALKBH3 ALOX15B ALPG ALPP AMBP AMIGO2 AMPD2 AMY1A AMY2A AMY2B ANG ANGPT1 ANGPT2 ANGPTL1 ANGPTL3 ANGPTL4 ANKRD27 ANPEP ANTXR2 ANXA1 ANXA11 ANXA2 ANXA4 ANXA5 AOC1 AP1G2 AP2A2 AP4M1 APCDD1 APCS APEX1 APLP2 APMAP APOA1 APOA4 APOA5 APOB APOBEC3G APOC1 APOC2 APOC3 APOE APOF APOH APOL3 APOM APP APRT ARB2A ARF4 ARFIP1 ARG1 ARHGAP25 ARHGAP45 ARHGEF25 ARL3 ARL4D ARPC1B ARPP19 ARRB1 ARSA ARSB ARSK ART3 ART4 AS3MT ASAH2 ASF1A ASGR1 ASIP ASL ASPH ASPN ASPRV1 ASRGL1 ATF6 ATF6B ATOX1 ATP1B2 ATRN ATXN3 AZGP1 B3GALT6 B3GAT3 B3GLCT B3GNT2 B3GNT8 B4GALT1 B4GALT2 B4GALT6 B4GALT7 BAG3 BAMBI BCAM BCAN BCAT2 BCHE BCL10 BDH2 BDNF BET1L BID BIN1 BLVRA BLVRB BMP1 BMPER BMPR2 BOC BOLA1 BOLA3 BPGM BPHL BPI BPIFA2 BPIFB1 BPNT1 BPNT2 BRD2 BRSK2 BST1 BTC BTD BTG2 BTN2A1 BTN3A1 BTN3A3 BTNL8 BTNL9 C1QC C1QL1 C1QL2 C1QTNF5 C1QTNF9 C1R C1RL C1S C1orf198 C1orf56 C2 C3 C4A C4BPA C5 C6 C7 C8A C8G C9 CA1 CA10 CA11 CA12 CA13 CA3 CA6 CA8 CACNA2D3 CACYBP CADM1 CALB2 CALCB CALCOCO2 CAMK2D CAMK4 CAMP CAPG CAPN1 CAPN2 CAPZA1 CARD9 CARHSP1 CARS1 CASP3 CASS4 CAT CBL CBLN1 CBLN4 CBR1 CBR3 CBX7 CCDC126 CCDC134 CCDC50 CCDC80 CCL11 CCL14 CCL15 CCL16 CCL17 CCL18 CCL19 CCL21 CCL22 CCL23 CCL25 CCL27 CCL28 CCL3 CCL3L1 CCL4L1 CCL5 CCL7 CCL8 CCM2 CCN5 CCNH CCS CD109 CD14 CD160 CD177 CD200 CD200R1 CD209 CD226 CD244 CD248 CD274 CD300A CD300C CD33 CD36 CD4 CD46 CD48 CD55 CD58 CD59 CD5L CD68 CD7 CD72 CD84 CD86 CD8A CDH17 CDH5 CDHR5 CDKN1A CDKN1B CDNF CDON CDSN CEACAM8 CEL CELA2A CEMIP2 CES1 CETN3 CFB CFD CFH CFHR1 CFHR2 CFHR4 CFHR5 CFI CFL2 CHAD CHCHD10 CHGA CHGB CHI3L1 CHI3L2 CHIT1 CHKB CHL1 CHMP2B CHRDL2 CHST1 CHST11 CHST12 CHST15 CHST4 CHST9 CILP2 CINP CKMT1A CLEC11A CLEC12A CLEC1B CLEC3B CLEC4C CLEC4G CLIC4 CLIC5 CLINT1 CLN5 CLPS CLSTN1 CLSTN2 CMBL CMPK1 CNDP1 CNDP2 CNN1 CNP CNPY3 CNRIP1 CNTFR CNTN1 CNTN2 CNTN4 CNTN5 CNTNAP2 COCH COL10A1 COL11A2 COL15A1 COL18A1 COL28A1 COL3A1 COL6A1 COL6A3 COL9A1 COLEC10 COLEC11 COLEC12 COLGALT1 COMP COMT CPA4 CPB1 CPB2 CPD CPLX1 CPM CPN2 CPNE1 CPOX CPQ CPXM1 CPZ CR1 CR2 CRABP2 CRADD CRAT CRB1 CREB3L4 CREG1 CRELD1 CRIPT CRIPTO CRISP2 CRISPLD2 CRK CRKL CRNN CROT CRP CRTAC1 CRTAM CRYBB1 CRYGD CRYZ CSF1R CSGALNACT2 CSK CSRP1 CST1 CST2 CST3 CST4 CST5 CST6 CST7 CTF1 CTRB1 CTRB2 CTSA CTSB CTSD CTSE CTSF CTSH CTSO CTSS CTSV CTSZ CX3CL1 CXCL1 CXCL10 CXCL11 CXCL12 CXCL13 CXCL16 CXCL3 CXCL5 CXCL6 CXCL8 CXCL9 CYB5A CYB5D2 CYB5R2 CYRIB CYTL1 DAPK2 DAPP1 DARS1 DARS2 DBI DBNL DCBLD2 DCLK1 DCTD DCTPP1 DCXR DDC DDOST DDR2 DDT DECR1 DECR2 DEF6 DEFA5 DEFB1 DEFB104A DEFB4A DHX58 DKK1 DKK3 DKKL1 DLD DLK1 DLK2 DLL1 DMKN DNAJA4 DNAJB1 DNAJB11 DNAJB12 DNAJB14 DNAJB4 DNAJB6 DNAJB9 DNAJC10 DNAJC17 DNAJC27 DNAJC30 DNPH1 DOC2B DOK2 DPEP1 DPEP2 DPP7 DPT DPY30 DPYSL2 DSC2 DSC3 DSCAM DSCAML1 DSG2 DTD1 DTD2 DTX3L DTYMK DUSP28 DUT DYNLL2 EBI3 ECH1 ECHS1 ECI1 ECI2 ECM1 EDAR EDDM3A EDIL3 EFEMP1 EFHD1 EFNA3 EFNA5 EFNB2 EFNB3 EGF EGFLAM EGLN1 EHBP1 EIF1AD EIF4A3 EIF4B EIF4E2 ELANE ELMO1 ENDOU ENG ENGASE ENO2 ENO3 ENPEP ENPP2 ENPP5 ENPP6 ENPP7 ENTPD1 ENTPD5 ENTPD6 EPB41 EPHA1 EPHA10 EPHA2 EPHA4 EPHA5 EPHA7 EPHB1 EPHB2 EPHB4 EPHB6 EPO ERAP1 ERAP2 ERBB3 ERLEC1 ERO1B ESAM ESD ESM1 ESS2 ETFA ETHE1 EVA1C EVL F10 F11 F13A1 F13B F2 F5 F7 FABP1 FABP2 FAH FAHD1 FAIM FAM151A FAM162A FAM177A1 FAM20A FAM20B FAM3B FAM3D FAP FAS FASN FBLN1 FBLN5 FBP1 FBP2 FCER2 FCGR1A FCGR2A FCGR2B FCGR3A FCGR3B FCMR FCN1 FCN2 FCN3 FCRL1 FCRL3 FCRL4 FCRL6 FCRLB FDCSP FER FERMT3 FETUB FGA FGF2 FGF23 FGF9 FGFBP1 FGFBP3 FGFR1 FGFR3 FGFRL1 FGG FGL1 FGL2 FGR FH FHIT FIS1 FJX1 FKBP14 FKBP1B FKBP2 FKBP4 FKBP7 FLII FLRT2 FLT4 FMOD FN1 FOLH1 FOLR2 FOLR3 FOXO3 FRZB FSTL1 FSTL3 FSTL4 FSTL5 FTCD FTL FUT3 FUT5 FUT8 G3BP1 GAA GABARAPL2 GALNT1 GALNT10 GALNT13 GALNT16 GALP GAPDH GAS1 GAS6 GATM GBP1 GBP2 GC GCA GCDH GCKR GCLM GDF15 GDF7 GDI2 GFER GFRA1 GFRA2 GFRAL GFUS GGH GGPS1 GHR GKN2 GLB1 GLCE GLIPR1 GLIPR2 GLO1 GLRX GLRX2 GLRX3 GLTPD2 GLUL GM2A GMDS GMPR GMPR2 GNGT2 GNLY GNMT GNPDA1 GNPNAT1 GNPTG GNRH2 GNS GOLM1 GOLM2 GORAB GP1BA GP5 GP6 GPC1 GPC5 GPC6 GPCPD1 GPNMB GPT GPX1 GPX7 GRAMD1C GRAP GRAP2 GRB10 GREM1 GREM2 GRHPR GRN GSN GSR GSS GSTA1 GSTM1 GSTM3 GSTM4 GSTO1 GSTP1 GSTT2B GSTZ1 GUCA2B GUK1 GUSB GXYLT1 GZMA GZMB GZMK GZMM H1-10 H6PD HABP4 HADH HAGH HAPLN1 HAPLN4 HAVCR1 HBEGF HBQ1 HBZ HDAC2 HDGF HDGFL3 HDHD2 HDHD3 HEBP1 HEXB HEXIM1 HEXIM2 HGD HGF HGFAC HHIP HIBCH HINT1 HK2 HMG20B HMGCS2 HMOX1 HNRNPAB HOMER2 HP HPCAL1 HPGDS HPSE HRG HS3ST3B1 HS6ST1 HS6ST3 HSD17B14 HSF1 HSP90B1 HSPA13 HSPA1A HSPA1L HSPB1 HSPG2 HSPH1 HTATIP2 HTN3 HTRA1 HYAL1 IBSP ICAM1 ICAM4 ICAM5 ICOSLG IDE IDH1 IDI1 IDI2 IDO1 IDUA IER3 IFI16 IFIT3 IFNAR1 IFNGR1 IFNGR2 IFNLR1 IGDCC4 IGF1R IGF2R IGFALS IGFBP1 IGFBP2 IGFBP3 IGFBP4 IGFBP5 IGFBP6 IGFBP7 IGFBPL1 IGFLR1 IGLL1 IGLON5 IGSF3 IGSF8 IL10RB IL11RA IL12B IL12RB1 IL12RB2 IL15RA IL16 IL17B IL17RA IL17RD IL18R1 IL18RAP IL1R1 IL1R2 IL1RAP IL1RN IL20RA IL22 IL22RA2 IL23R IL27 IL27RA IL2RA IL2RB IL33R IL36R IL5RA IL6R IL6ST IL7R IL9 IMPA1 IMPDH1 INHBC INPP5B INSL3 INSL5 INSR IRAG1 IRF2 IRF3 ISCU ISG15 ISLR2 ISOC1 ITGA2 ITGB2 ITIH1 ITIH2 ITIH3 ITIH4 ITIH5 ITLN1 ITPA ITPKA IVD JAG1 JMJD6 JUND KCNAB2 KDR KIAA1549L KIAA2013 KIFBP KIR2DL3 KIR2DL4 KIRREL2 KIRREL3 KL KLB KLC1 KLK10 KLK11 KLK12 KLK13 KLK14 KLK15 KLK3 KLK7 KLK8 KLKB1 KLRB1 KPNA2 KREMEN1 KRT1 KRT20 KRT5 KYAT3 KYNU LACRT LAG3 LAMA2 LAMC2 LANCL1 LAP3 LARGE1 LAYN LBP LCN1 LCN2 LCP1 LCT LDHA LDHB LDHC LDLRAP1 LEAP2 LECT2 LEFTY2 LEP LEPR LGALS2 LGALS3 LGALS3BP LGALS4 LGALS8 LGALS9 LGALSL LGMN LGR4 LGR5 LHB LIFR LILRA2 LILRA4 LILRA5 LILRA6 LILRB1 LILRB2 LILRB3 LILRB5 LIMA1 LIN7B LINGO1 LINGO3 LIPN LMAN2L LMOD1 LOXL3 LPO LRIG1 LRIG3 LRP10 LRP11 LRP12 LRP4 LRP8 LRPAP1 LRRC15 LRRC32 LRRC4B LRRC4C LRRTM2 LSAMP LST1 LTA LTA4H LTF LUM LY75 LY86 LY9 LYPD3 LYPLAL1 LYVE1 LYZ LZIC MAD1L1 MAD2L1 MAGI2 MAGOHB MAN1A2 MAN1C1 MAN2B2 MANBA MANEA MANF MANSC1 MANSC4 MAP1LC3A MAP1LC3B MAP2K1 MAP3K3 MAPK12 MAPK13 MAPK3 MAPK8 MAPK9 MAPKAPK2 MAPRE1 MAPRE2 MARK3 MASP1 MAT2B MATN2 MATN3 MATN4 MAX MBL2 MCEE MCEMP1 MCF2L MCL1 MDGA1 MDGA2 MDH1 MDK MESD MET METAP1 METTL24 MFAP2 MFAP4 MFGE8 MFNG MGAT1 MGAT2 MGAT4B MGAT4C MGP MIA MICA MICB MIF MINPP1 MLN MLYCD MMAB MMP1 MMP10 MMP12 MMP13 MMP16 MMP19 MMP2 MMP7 MMP8 MMP9 MPG MPO MPPED2 MPST MRC1 MRC2 MRE11 MSMB MSMP MSR1 MST1 MTHFD1 MTHFD2 MTHFS MTHFSD MTMR6 MTPAP MTRF1L MUC16 MUSK MVD MX1 MXRA7 MXRA8 MYBPC1 MYOC MYOM2 MYORG NAAA NADK NAGK NAGLU NAGPA NANS NAP1L4 NAPG NAXE NBL1 NCAM1 NCAN NCF1 NCR1 NCR3 NDE1 NDRG3 NDST1 NECTIN2 NECTIN4 NEGR1 NEK7 NELL1 NEO1 NEU1 NFASC NFKB1 NFU1 NHEJ1 NID1 NID2 NISCH NIT2 NLGN1 NMB NME2 NME4 NMRAL1 NMRK1 NMT1 NMT2 NNMT NOG NOTCH1 NOTCH3 NOTUM NPDC1 NPL NPNT NPPA NPPB NPTX1 NPTX2 NPTXR NPW NQO1 NQO2 NRBP1 NRCAM NRG4 NRP1 NRP2 NSF NSFL1C NT5C NT5C2 NT5C3A NT5C3B NT5DC3 NT5E NT5M NTF3 NTM NTN1 NTN4 NTNG1 NTRK2 NTRK3 NUCB1 NUDCD3 NUDT1 NUDT12 NUDT2 NUDT5 NUDT9 OAF OAS1 OBP2B OGN OLA1 OLFM1 OLFM2 OLFM3 OLFML3 OLR1 OMD OMG OPCML OPRPN OSMR OSTF1 OXT P4HB PACSIN3 PAK4 PAM PAPSS1 PARK7 PARP1 PARVA PATE4 PCBD1 PCBD2 PCDH10 PCDH9 PCK1 PCNP PCOLCE PCOLCE2 PCSK1 PCSK2 PCSK7 PCSK9 PCYOX1 PDCD1LG2 PDCD5 PDCD6 PDCD6IP PDE4A PDE5A PDGFA PDGFD PDGFRA PDGFRB PDGFRL PDHX PDIA5 PDK1 PDLIM1 PDLIM4 PDXK PEAR1 PEBP1 PECR PELI2 PELO PENK PEX14 PF4 PF4V1 PFKM PGD PGF PGLS PGLYRP1 PGLYRP2 PGLYRP3 PGM1 PGM2 PGP PHPT1 PI3 PIANP PIGR PIK3CA PIK3CG PIP PIP4K2A PITPNA PKDCC PKLR PKP2 PLA2G12B PLA2G2A PLA2G7 PLA2R1 PLAAT2 PLAT PLAU PLAUR PLCG1 PLCG2 PLD3 PLEK PLEKHA1 PLEKHA7 PLOD2 PLOD3 PLTP PLXNA1 PLXNA4 PLXNB2 PLXNC1 PLXND1 PMEL PMM1 PMM2 PMVK PNKP PNLIP PNLIPRP1 PNLIPRP2 PNOC PNP PNPLA2 POFUT1 POFUT3 POGLUT1 POGLUT3 POLI POLM POR POSTN PPA1 PPA2 PPCS PPFIA1 PPIA PPIC PPID PPIE PPIH PPIL1 PPP1R14A PPP1R1A PPP2R5A PPP3CA PPT1 PRCP PRDX1 PRDX3 PRDX6 PREP PRG3 PRKCA PRKCB PRKCSH PRKN PRMT3 PROK2 PROS1 PRPSAP1 PRPSAP2 PRSS2 PRSS22 PRSS27 PRSS3 PRSS57 PRSS8 PRTN3 PRXL2A PSAP PSAPL1 PSAT1 PSG1 PSG3 PSG4 PSG5 PSG7 PSG9 PSMB1 PSMB4 PSMB5 PSMD9 PSME2 PSTPIP1 PTGDS PTGES2 PTGFRN PTGR1 PTGR3 PTHLH PTK7 PTN PTPN7 PTPN9 PTPRJ PTPRS PTPRU PUS1 PXDN PYGL PYY PZP QDPR QPCT QPCTL QSOX2 RAB1A RAB21 RAB22A RAB2B RAB31 RAB5A RAB6B RABEPK RAD1 RAD23B RAD51D RALB RARRES1 RARRES2 RBBP5 RBKS RBM17 RBP1 RBP5 RBP7 RCAN1 RCN1 RECQL REG1A REG1B REG3A REG3G REG4 RELB RELT REN RET RETN REXO2 RFK RFNG RGMA RGMB RGS18 RHOC RIDA RIGI RMDN1 RNASE1 RNASE2 RNASE3 RNASE4 RNASE6 RNASET2 RNPEP ROBO1 ROBO2 ROR1 ROR2 RPE RPIA RPS10 RPS6KA1 RRAS2 RRM2B RSPO3 RSPO4 RTN4IP1 RTN4R RTP4 S100A10 S100A11 S100A12 S100A14 S100A16 S100A2 S100A4 S100A6 S100A7 SAA1 SAA2 SAA4 SAR1A SARS2 SAT2 SAXO6 SBDS SCARA5 SCARF1 SCARF2 SCG3 SCGB3A1 SCGN SCIN SCO2 SCUBE1 SCUBE3 SDCBP2 SDF2 SDSL SEC22A SECTM1 SELE SELENOW SELL SELP SELPLG SEMA3C SEMA3E SEMA3G SEMA4A SEMA4C SEMA4D SEMA5A SEMA6A SEMA6B SEPSECS SERPINA1 SERPINA10 SERPINA11 SERPINA12 SERPINA3 SERPINA4 SERPINA5 SERPINA9 SERPINB1 SERPINB13 SERPINB4 SERPINB5 SERPINB8 SERPIND1 SERPINE1 SERPINE2 SERPINF1 SERPINF2 SERPING1 SERPINH1 SERPINI2 SEZ6L SF3B4 SFRP1 SFRP4 SFTPB SFTPC SFTPD SGTA SH3BGRL2 SH3BGRL3 SH3BP2 SH3GLB2 SHANK3 SHBG SHH SHMT1 SIAE SIGLEC1 SIGLEC12 SIGLEC14 SIGLEC15 SIGLEC5 SIGLEC6 SIGLEC7 SIGLEC9 SIRPA SIRPB1 SIRPG SLAMF6 SLAMF7 SLIT2 SLITRK3 SLITRK5 SLITRK6 SLMAP SLPI SMAD1 SMAD2 SMAP1 SMOC1 SMOC2 SMPD1 SMPDL3A SNAP29 SNCA SNPH SNUPN SNX1 SNX8 SOD3 SORCS1 SORD SOST SPARC SPARCL1 SPATA20 SPDEF SPG21 SPHK1 SPHK2 SPINK1 SPINK2 SPINK4 SPINK5 SPINK6 SPINK7 SPINT1 SPINT2 SPINT3 SPOCK2 SPOCK3 SPON1 SPON2 SPP1 SRA1 SRGN SRI SRL SST ST13 ST3GAL1 ST3GAL6 ST6GALNAC6 ST8SIA6 STAMBP STAMBPL1 STARD5 STAT3 STAT6 STAU1 STC1 STIM1 STX12 STX7 STX8 SUB1 SULT1A3 SULT1C2 SULT2A1 SUMO3 SV2A SVEP1 SWAP70 SYK SYT11 SYT9 TAFA5 TAGLN TAGLN2 TALDO1 TAPBP TAPBPL TAX1BP3 TBCE TCEA2 TCL1A TCN1 TCN2 TEC TEK TENM4 TEPSIN TES TESC TF TFF1 TFF2 TFF3 TFPI2 TFRC TG TGFB3 TGFBI TGFBR3 TGM2 TGM3 TGM4 THBS1 THBS2 THBS3 THBS4 THG1L THSD1 TICAM2 TIE1 TIGAR TIGIT TIMD4 TIMP2 TIMP3 TIMP4 TINAGL1 TIRAP TLE5 TLL1 TLR2 TLR3 TLR4 TMED2 TMEFF1 TMEM106A TMEM106B TMEM132A TMEM132B TMEM132D TMEM190 TMEM25 TMPRSS5 TNC TNF TNFAIP3 TNFAIP6 TNFAIP8 TNFRSF10D TNFRSF11B TNFRSF17 TNFRSF19 TNFRSF1A TNFRSF1B TNFRSF21 TNFRSF6B TNFRSF9 TNFSF12 TNFSF13B TNFSF14 TNFSF15 TNFSF8 TNR TNRC6B TNXB TOR4A TP53I3 TPI1 TPP1 TPSAB1 TPSB2 TPST1 TPST2 TRAPPC5 TRDMT1 TREM1 TREM2 TREML1 TREML2 TRIM3 TSG101 TSTD1 TTL TWSG1 TXNDC12 TXNDC15 TXNDC5 TXNL4B TYMP TYRO3 UAP1 UBASH3B UBD UBE2C UBE2F UBE2N UBLCP1 UBXN2B UCMA UGDH UGT1A1 UGT1A6 ULK3 UNC5C UNC5D UPP1 UROD UROS USP15 USP8 UST UXS1 VARS1 VASN VAT1 VCAM1 VEGFA VEGFB VEGFC VIM VIT VNN2 VOPP1 VPS26A VPS4B VSIR VTA1 VTN VWA1 VWA2 VWC2 VWF WARS1 WBP2 WFDC1 WFDC2 WFDC5 WFIKKN1 WFIKKN2 WIF1 WWOX XCL1 XCL2 XPNPEP1 XRCC4 XXYLT1 YEATS4 ZFAND1 ZG16B ZYX

Column: pgen.1012034.s016.xlsx-Munka1-Unnamed_1
Genes (1367): A1BG A2M A2ML1 A4GALT ABHD10 ABLIM3 ABO ACAA1 ACADM ACADSB ACADVL ACAN ACAT1 ACAT2 ACBD7 ACE ACOT8 ACP1 ACP5 ACP6 ACVRL1 ACYP2 ADAM22 ADAM23 ADAMTS13 ADAMTS5 ADAMTSL1 ADAMTSL2 ADH1A ADH1C ADH4 ADH5 ADH6 ADH7 ADI1 ADIPOQ AFM AGAP2 AGFG1 AGRN AGT AHSG AIF1L AKR1A1 AKR1C3 AKR1C4 AKR7A2 AKR7A3 ALAD ALCAM ALDH1A1 ALDH2 ALDH3A1 ALDH3B1 ALDH6A1 ALKBH3 ALOX15B ALPP AMIGO2 AMY2A AMY2B ANG ANGPT1 ANGPTL1 ANGPTL3 ANKRD27 ANTXR2 ANXA1 ANXA11 ANXA2 ANXA4 ANXA5 AOC1 AP2A2 APCDD1 APCS APLP2 APMAP APOA1 APOA4 APOA5 APOB APOBEC3G APOC1 APOC3 APOE APOF APOH APOL1 APOL3 APP ARB2A ARF4 ARFIP1 ARHGAP25 ARHGEF25 ARL3 ARPC1B ARRB1 ARSA ARSB ARSK ART3 ART4 ASAH2 ASF1A ASGR1 ASIP ASL ASPH ASPN ASRGL1 ATOX1 ATP1B2 ATRN ATXN3 AZGP1 B3GALT6 B3GAT3 B3GNT2 B3GNT8 B4GALT1 B4GALT2 B4GALT6 B4GALT7 BCAN BCAT2 BCHE BCL10 BDH2 BET1L BID BIN1 BMPER BOC BOLA1 BOLA3 BPHL BPI BPIFB1 BRSK2 BST1 BTC BTD BTN3A3 BTNL8 C1QC C1QL1 C1QTNF3 C1QTNF5 C1QTNF9 C1R C1RL C1S C1orf198 C3 C4BPA C5 C6 C7 C8G C9 CA10 CA11 CA13 CA3 CA6 CA8 CABLES2 CACNA2D3 CACYBP CADM1 CALCB CALCOCO2 CAMK2D CAPG CARD9 CARHSP1 CASP3 CASS4 CAT CBL CBLN1 CBLN4 CBR1 CBR3 CCDC126 CCDC134 CCDC80 CCL11 CCL14 CCL15 CCL16 CCL17 CCL18 CCL21 CCL22 CCL23 CCL25 CCL3 CCL5 CCL7 CCL8 CCM2 CCNH CCS CD109 CD14 CD163 CD177 CD200 CD200R1 CD209 CD274 CD300A CD300C CD33 CD36 CD46 CD48 CD55 CD59 CD5L CD72 CD8A CDCP1 CDH17 CDH5 CDKN1B CDNF CDON CEL CELA2A CETN3 CFH CFHR1 CFHR2 CFHR4 CFHR5 CFI CHCHD10 CHGA CHI3L1 CHIT1 CHKB CHL1 CHMP2B CHMP3 CHRDL2 CHST11 CHST12 CHST15 CHST4 CHST9 CLEC11A CLEC12A CLEC1B CLEC3B CLEC4C CLIC5 CLMP CLN5 CLPS CLSTN1 CLSTN2 CMBL CNDP1 CNN1 CNP CNPY3 CNRIP1 CNTFR CNTN1 CNTN2 CNTN4 CNTN5 CNTNAP2 COCH COL10A1 COL15A1 COL18A1 COL28A1 COL2A1 COL6A1 COL6A2 COL6A3 COL9A1 COLEC10 COLEC11 COLEC12 COLGALT1 COMT CPA4 CPB1 CPB2 CPM CPN2 CPNE1 CPOX CPQ CPXM1 CPZ CR1 CR2 CRABP2 CRADD CRAT CREB3L4 CREG1 CRELD1 CRHBP CRIPTO CRISP2 CRISPLD2 CRLF1 CRNN CROT CRP CRTAC1 CRTAM CRYBB1 CRYGD CRYZ CSF1R CSF2RB CSGALNACT2 CSRP1 CST1 CST2 CST3 CST4 CST5 CST7 CTF1 CTRB1 CTRB2 CTSB CTSD CTSF CTSH CTSO CTSS CTSV CX3CL1 CXCL1 CXCL11 CXCL12 CXCL16 CXCL5 CXCL6 CXCL9 CYB5A CYB5D2 CYB5R2 CYTL1 DAPK2 DAPP1 DARS2 DBI DBNL DCLK1 DCTD DDC DDT DECR2 DEF6 DEFB1 DHX58 DKK1 DKK3 DLD DLK1 DLK2 DNAJB11 DNAJB12 DNAJB4 DNAJB6 DNAJC17 DNAJC27 DNER DOK2 DPEP1 DPEP2 DPP7 DPT DPY30 DSC2 DSCAM DSG2 DTD1 DTD2 DTYMK DUSP28 EBI3 ECH1 ECI1 ECI2 ECM1 EDAR EFEMP1 EFNA5 EGF EGFLAM EGFR EGLN1 EHBP1 EIF1AD ELANE ELMO1 EMILIN3 ENDOU ENG ENGASE ENO2 ENO3 ENPEP ENPP2 ENPP5 ENPP6 ENTPD1 ENTPD5 ENTPD6 EPHA10 EPHA2 EPHA4 EPHA5 EPHB1 EPHB2 EPHB6 EPO ERAP1 ERAP2 ERBB3 ERN1 ESAM ESD ESM1 ETFA EVA1C EVL F10 F11 F13B F2 F5 F7 FABP1 FABP2 FAH FAHD1 FAIM FAM151A FAM162A FAM171B FAM177A1 FAM20A FAM20B FAM3B FAM3D FAS FBLN1 FBLN5 FBP2 FCER2 FCGR2A FCGR2B FCGR3A FCGR3B FCN1 FCN2 FCN3 FCRL1 FCRL3 FCRL4 FCRL6 FCRLB FER FETUB FGF2 FGFBP1 FGFBP3 FGFR1 FGFR3 FGG FGL1 FGR FH FHIT FIS1 FJX1 FKBP1B FKBP7 FLRT2 FLRT3 FMOD FN1 FOLH1 FOLR3 FOXJ2 FOXO3 FRZB FSTL1 FSTL3 FSTL4 FTCD FUT3 FUT5 FUT8 GAA GALNT16 GALNT3 GAPDH GAS6 GATM GBP1 GBP2 GC GCA GCDH GCKR GCLM GDF15 GDF7 GDI2 GFRA1 GFRA2 GFRAL GGH GGPS1 GHR GKN2 GLCE GLIPR2 GLO1 GLRX GLRX2 GLRX3 GLTPD2 GLUL GLYAT GM2A GMPR GMPR2 GNLY GNMT GNPDA1 GNPNAT1 GNPTG GNRH2 GOLM1 GORAB GP1BA GP6 GPC1 GPC5 GPC6 GPCPD1 GPN1 GPNMB GPX7 GRAMD1C GREM1 GRHPR GRN GRPEL1 GSN GSR GSTA1 GSTM1 GSTM3 GSTM4 GSTO1 GSTP1 GSTT2B GSTZ1 GUCA2B GUK1 GUSB GXYLT1 GZMB GZMK GZMM H6PD HABP4 HADH HAGH HAPLN1 HAPLN4 HAVCR1 HAVCR2 HBZ HDGF HDHD2 HDHD3 HEBP1 HEXB HEXIM1 HEXIM2 HGD HGF HGFAC HHIP HIBCH HINT1 HK2 HNRNPAB HP HPCAL1 HPGDS HPSE HRG HS3ST3B1 HS6ST1 HS6ST3 HSD17B7 HSF1 HSP90B1 HSPA13 HSPB1 HSPG2 HTATIP2 HTRA1 IBSP ICAM1 ICAM4 ICAM5 ICOSLG IDE IDH1 IDI1 IDI2 IDUA IFIT3 IFNAR1 IFNGR2 IFNLR1 IGDCC4 IGF2R IGFALS IGFBP1 IGFBP3 IGFBP7 IGFLR1 IGSF3 IGSF8 IL10RB IL11RA IL12B IL12RB1 IL15RA IL16 IL17B IL17RA IL17RD IL18R1 IL18RAP IL1R1 IL1R2 IL1RAP IL1RN IL20RA IL22 IL22RA2 IL27RA IL2RB IL33R IL36R IL5RA IL6R IL6ST IL7R IL9 IMPA1 INHBB INHBC INPP5B INSL5 IRF3 ISCU ISG15 ISLR2 ISOC1 ITGA2 ITIH1 ITIH2 ITIH3 ITIH4 ITIH5 ITLN1 ITPA ITPKA IVD KCNAB2 KDR KIAA1549L KIAA2013 KIR2DL3 KIR2DL4 KL KLB KLC1 KLK10 KLK11 KLK12 KLK13 KLK14 KLK3 KLK7 KLK8 KLKB1 KLRB1 KNG1 KREMEN1 KRT5 KYNU LAG3 LAMC2 LANCL1 LAP3 LAYN LBP LCN1 LCP1 LCT LDHC LDLRAP1 LEAP2 LECT2 LEFTY2 LEPR LGALS2 LGALS3 LGALS3BP LGALS4 LGALS8 LGALS9 LGALSL LGMN LGR4 LGR5 LHB LIFR LILRA2 LILRA4 LILRA5 LILRA6 LILRB1 LILRB2 LILRB3 LILRB5 LIMA1 LINGO1 LIPN LMAN2 LMAN2L LPO LRIG1 LRIG3 LRP11 LRP12 LRP4 LRP8 LRPAP1 LRRC15 LRRC4C LRRTM4 LSAMP LTF LUM LY75 LY9 LYN LYPD3 LYPLAL1 LYVE1 LYZ MAD1L1 MAGI2 MAN1A2 MAN1C1 MAN2B2 MANBA MANEA MANF MANSC1 MANSC4 MAP1LC3A MAP2K1 MAPK12 MAPK13 MAPK3 MAPK8 MAPK9 MAPKAPK2 MAPRE1 MAPRE2 MARK3 MASP1 MATN2 MATN3 MATN4 MAX MBL2 MCEE MCF2L MCL1 MDGA1 MET METTL24 MFAP2 MFGE8 MGAT2 MGAT4B MGAT4C MGP MIA MIF MINPP1 MLN MLYCD MMAB MMP1 MMP10 MMP12 MMP13 MMP16 MMP19 MMP7 MMP8 MMP9 MPO MPPED2 MRC1 MRC2 MSMB MSMP MSR1 MST1 MTFR1 MTHFD1 MTHFD2 MTHFS MTHFSD MTIF3 MTMR6 MTPAP MTRF1L MUC16 MVD MX1 MXRA7 MXRA8 MYO6 MYOC MYZAP MZB1 NAAA NADK NAGK NAGLU NAGPA NANS NAP1L4 NAPG NCAM1 NCAM2 NCR1 NDRG3 NDST1 NEGR1 NEK7 NELL1 NEO1 NETO1 NFASC NFKB1 NFU1 NHEJ1 NID1 NID2 NISCH NIT2 NLGN1 NLGN2 NMB NME4 NMRAL1 NMRK1 NMT1 NOG NOTCH1 NPL NPPB NPTX1 NPTX2 NPTXR NPW NQO1 NQO2 NRP1 NRP2 NRXN3 NSF NSFL1C NT5C NT5C2 NT5C3A NT5C3B NT5DC3 NT5E NT5M NTM NTN1 NTN4 NTNG1 NTRK3 NUDCD3 NUDT12 NUDT2 NUDT5 NUDT9 OAF OAS1 OLA1 OLFM1 OLFM2 OLFM3 OLFML3 OPCML OSMR OXT PAM PARK7 PARVA PATE4 PC PCBD1 PCBD2 PCDH9 PCNP PCOLCE2 PCSK1 PCSK2 PCSK7 PCSK9 PCYOX1 PDCD1LG2 PDCD5 PDCD6 PDCD6IP PDE3A PDE4A PDE5A PDGFC PDGFD PDGFRA PDGFRB PDGFRL PDHX PDIA5 PDK1 PDK2 PDLIM1 PDLIM4 PDXK PEAR1 PECR PENK PF4V1 PFKM PGLS PGLYRP1 PGLYRP2 PGLYRP3 PGM1 PGM2 PGP PHPT1 PI3 PIANP PIGR PIK3CG PILRA PIP PIP4K2A PKP2 PLA2G2A PLA2G7 PLA2R1 PLAU PLAUR PLCG1 PLCG2 PLD3 PLEK PLEKHA1 PLEKHA7 PLG PLOD2 PLTP PLXDC2 PLXNA1 PLXNA4 PLXNB2 PLXNC1 PLXND1 PMEL PMM1 PMM2 PNKP PNLIPRP1 PNP POFUT1 POFUT3 POGLUT1 POLI POMGNT2 POR POSTN PPA1 PPCS PPIC PPID PPIE PPIL1 PPP1R14A PPT1 PRCP PRDX1 PRDX3 PRG3 PRKCA PRMT3 PROC PROK2 PROS1 PRPSAP1 PRPSAP2 PRSS22 PRSS27 PRSS3 PRSS57 PRSS8 PRTN3 PSAP PSAPL1 PSAT1 PSG3 PSG4 PSG5 PSG9 PSMB1 PSMB4 PSMD9 PTGDS PTGFRN PTGR1 PTHLH PTK7 PTN PTPN9 PTPRJ PXDN PYGL PZP QDPR QPCT QPCTL QSOX2 RAB1A RAB22A RAB2B RAB31 RAB6B RALB RARRES1 RARRES2 RBM17 RBP1 RBP5 RBP7 REG1A REG1B REG3A REG3G REG4 RET RETN REXO2 RFK RGMA RGMB RGS18 RHOC RMDN1 RNASE1 RNASE2 RNASE3 RNASE4 RNASE6 RNASET2 RNPEP ROBO1 ROBO2 ROR1 ROR2 RPE RPIA RPN1 RPS6KA1 RRAS2 RRM2B RSPO1 RSPO3 RSPO4 RTN4IP1 RTN4R RTP4 S100A11 S100A14 S100A16 S100A2 S100A7 SAA1 SAA2 SAA4 SAR1A SARS2 SAT2 SBDS SCARF1 SCARF2 SCG3 SCGB3A1 SCIN SCO2 SCUBE1 SCUBE3 SDCBP2 SDF2 SEC22A SELE SELL SELP SELPLG SEMA3C SEMA3E SEMA3G SEMA4A SEMA4D SEMA5A SEMA6B SEPSECS SERPINA1 SERPINA10 SERPINA11 SERPINA12 SERPINA3 SERPINA4 SERPINA5 SERPINA9 SERPINB1 SERPINB5 SERPINB8 SERPINE1 SERPINE2 SERPINF1 SERPINF2 SERPING1 SERPINH1 SEZ6L SFRP1 SFRP4 SFTPB SFTPD SH3BGRL2 SH3BGRL3 SH3BP2 SH3GLB2 SHBG SHH SHMT1 SIGLEC1 SIGLEC12 SIGLEC14 SIGLEC5 SIGLEC6 SIGLEC7 SIGLEC9 SIRPA SIRPB1 SIRPG SIRT3 SLAMF6 SLAMF7 SLIT2 SLITRK3 SLITRK5 SLITRK6 SLPI SMAD1 SMAP1 SMOC1 SMOC2 SMPD1 SMPDL3A SNAP29 SNCA SNPH SNUPN SNX1 SNX8 SOD3 SORCS1 SORD SOSTDC1 SPARCL1 SPATA20 SPDEF SPHK1 SPHK2 SPINK1 SPINK2 SPINK4 SPINK5 SPINK6 SPINT1 SPINT2 SPINT3 SPOCK2 SPOCK3 SPON1 SPON2 SPP1 SRA1 SRGN SRI SRL SST ST13 ST3GAL1 ST3GAL6 STAMBPL1 STARD5 STAT3 STAT6 STC1 STIM1 STX1A STX7 SULT1A3 SULT2A1 SUMO3 SV2A SVEP1 SWAP70 SYK TAC1 TAGLN TAGLN2 TAPBPL TAX1BP3 TBCE TCL1A TCN1 TCN2 TEC TEK TES TESC TF TFF1 TFF2 TFRC TGFBI TGFBR3 TGM2 TGM3 THBS2 THBS3 THBS4 THG1L THSD1 TIE1 TIMD4 TIMP2 TIMP3 TIMP4 TIRAP TLR3 TMEM106A TMEM106B TMEM132A TMEM132B TMEM132C TMEM190 TMEM9 TNC TNFAIP3 TNFAIP6 TNFAIP8 TNFRSF11B TNFRSF17 TNFRSF19 TNFRSF1B TNFRSF21 TNFSF12 TNFSF13B TNFSF14 TNFSF8 TNR TP53I3 TPP1 TPSAB1 TPST1 TPST2 TRDMT1 TREM1 TREML2 TRIL TRIM3 TSG101 TSTD1 TTL TWSG1 TXNDC15 TXNDC5 TXNL4B TYRO3 UBASH3B UBE2C UBE2F UBLCP1 UCMA UGDH UGT1A1 UGT1A6 ULK3 UNC5B UNC5C UNC5D UPP1 UROD UROS USP15 UST UXS1 VAT1 VEGFA VIM VIT VNN2 VPS26A VTA1 VWA1 VWA2 VWC2 WFDC1 WFIKKN2 WIF1 WWOX XCL2 XXYLT1 YEATS4 YWHAB ZFAND1 ZG16B

Column: pgen.1012034.s017.xlsx-Munka1-Unnamed_1
Genes (499): ABO ACP1 ACP5 ADAM23 ADAMTS13 ADAMTS5 ADGRF5 AFP AHSG AKR1A1 AKR1C1 ALDH3A1 ALOX15B AMY1A ANGPT1 ANGPTL1 APCS APMAP APOA5 APOE APOF APOL1 ARFIP1 ARHGEF25 ARL3 ARSB ART3 ART4 ASAH2 ASIP ASPH ASPN ATP1B2 B3GAT3 B3GLCT B3GNT2 B3GNT8 B4GALT1 B4GALT2 B4GALT6 BIN1 BPI BPIFB1 BST1 C1QC C1RL CA10 CA3 CA6 CAT CBLN1 CBLN4 CBR1 CBR3 CCDC126 CCL14 CCL15 CCL16 CCL17 CCL22 CCL23 CCL25 CCL3 CCL3L1 CCL7 CCNH CD109 CD177 CD200R1 CD209 CD274 CD300A CD33 CD48 CD55 CD59 CDH5 CDON CEL CFH CFHR5 CFI CHI3L1 CHIT1 CHL1 CHRDL2 CHST11 CHST9 CLEC11A CLEC12A CLMP CLPS CNTFR CNTN2 CNTN4 CNTN5 CNTNAP2 COCH COL15A1 COL18A1 COL6A1 COLEC10 COLEC11 COLEC12 CPA4 CPM CPNE1 CPXM1 CPZ CREB3L4 CREG1 CRELD1 CRHBP CRIPTO CRISP2 CRISPLD2 CROT CSF2RB CST6 CST7 CTRB1 CTSB CTSF CTSH CTSS CXCL1 CXCL11 CXCL16 CXCL5 DCBLD2 DEFB1 DKK1 DKK3 DLK1 DLL1 DNAJC30 DPT DSC2 DSG2 EDAR EGF ENPP5 ENPP7 ENTPD1 ENTPD5 EPHA1 EPHB2 EPHB6 ERAP1 ERAP2 ERBB3 ERO1B ESD ESM1 EVA1C F10 FABP1 FAH FAM151A FAM171B FAM177A1 FAM20A FAM20B FAM3B FAM3D FAS FCER2 FCGR2A FCGR2B FCGR3B FCN1 FCN2 FCRL1 FCRL3 FCRL4 FCRL6 FGF7 FGFR3 FHIT FJX1 FKBP7 FLRT3 FLT4 FRZB FSTL1 FUT3 FUT5 FUT8 GALNT16 GDF15 GFRA1 GFRA2 GFRAL GGH GHR GLCE GLTPD2 GNLY GNMT GNPTG GPC5 GPNMB GPX7 GRAMD1C GRN GSTA1 GSTO1 GSTP1 GSTT2B GUCA2B GXYLT1 GZMB GZMK GZMM H6PD HAVCR1 HAVCR2 HBZ HDHD2 HGF HINT1 HP HPGDS HS6ST1 HSP90B1 HTATIP2 ICAM1 ICAM5 ICOSLG IDO1 IDUA IFI16 IGDCC4 IGF2R IGFBP7 IGFLR1 IL11RA IL12B IL12RB2 IL15RA IL16 IL17RA IL17RB IL17RD IL18R1 IL1R2 IL1RAP IL1RN IL23R IL27RA IL33R IL36R IL5RA IL6R IL7R ISG15 ISLR2 ITIH1 ITIH5 JAML KDR KIR2DL4 KLK11 KLK12 KLK14 KLK7 KLRK1 KYAT3 KYNU LAMC2 LCT LEPR LGALS2 LGALS4 LHB LILRA5 LILRA6 LILRB1 LILRB2 LILRB5 LIPN LMAN2L LRIG3 LRRC15 LRRN1 LSAMP LTF LY9 LYZ MAN1A2 MAN2B2 MANBA MANEA MANSC1 MANSC4 MAPK13 MAPK3 MBL2 MET MFAP2 MFGE8 MGAT2 MIA MINPP1 MLN MMP10 MMP12 MMP16 MMP9 MPO MRC1 MSMB MTHFS MTRF1L MXRA7 NAAA NAGK NAGPA NAT14 NCAM1 NCAM2 NDNF NEGR1 NELL1 NEO1 NFASC NID2 NISCH NME2 NPPB NPTX1 NQO1 NQO2 NRP1 NRP2 NRXN3 NTN1 NTN4 NTNG1 NUDT12 NUDT9 OAF OAS1 OBP2B PAM PATE4 PCOLCE PCOLCE2 PCSK1 PCSK7 PDCD1LG2 PDCD5 PDGFD PDGFRB PDIA5 PEAR1 PENK PF4V1 PGLYRP1 PI3 PIANP PIGR PLA2G2A PLA2R1 PLAU PLCG1 PLG PLXNA1 PLXNB2 PLXNC1 POFUT1 POFUT3 POMGNT2 POSTN PPIE PPT1 PRSS2 PRSS22 PRTN3 PSAPL1 PSG3 PSG4 PSG5 PSG9 PTGFRN PTGR1 PTN QDPR QPCTL QSOX1 QSOX2 RARRES1 REG4 RELT RET RETN RGMA RGMB RIDA RMDN1 RNASE1 RNASE2 RNASE4 RNASE6 ROR1 ROR2 RPN1 RSPO3 RSPO4 RTN4R S100A4 SAA1 SAT2 SCARA5 SCARF2 SCG3 SECTM1 SELL SELP SEMA3C SEMA3E SEMA3G SEMA4D SEMA5A SERPINA10 SERPINA12 SERPINA4 SERPINE2 SERPINF1 SERPING1 SFRP1 SIGLEC12 SIGLEC14 SIGLEC7 SIGLEC9 SIRPA SIRPB1 SIRPG SLAMF6 SLAMF7 SLITRK3 SMAP1 SMOC1 SMPDL3A SNCA SOD3 SPARCL1 SPATA20 SPINK2 SPINK6 SPINT2 SPINT3 SPOCK2 SPOCK3 SPON1 ST3GAL1 ST3GAL6 STC1 STX7 SULT2A1 SVEP1 SWAP70 TAPBPL TCN1 TCN2 TFF1 TGFBI THBS2 THSD1 TIE1 TIMP4 TLR4 TMEM132A TMEM132C TMEM190 TNC TNFAIP6 TNFRSF11A TNFRSF11B TNFRSF6B TNFSF12 TNNI3 TNR TPSB2 TPST1 TPST2 TREM1 TREML2 UCMA UGT1A6 UNC5C UROS VEGFA VIT VTN VWC2 WFIKKN2 XCL1 XXYLT1
